Source: Rummagene, which extracts columns of genes from supplementary tables. Genes are given as human symbols even where the study used another organism, and not in the table's order.

Genes (706): ABCA1 ABHD14B ACBD7 ACTA2 ADAMTS1 ADAMTS9 ADCYAP1 ADD3 ADM AEBP1 AGT AHCYL1 AHNAK AHNAK2 AHSA1 AIF1L AK4 AKAP8L ALDH1A1 ALDH9A1 ANKRD40 ANKRD50 ANLN ANO5 ANOS1 ANP32A ANP32B ANTXR1 ANXA1 APLNR APOC1 APOD APOL2 APOLD1 AQP1 AQP4 ARF3 ARHGAP30 ARHGAP36 ARHGDIB ASF1A ASPHD1 ATL1 ATN1 ATP1A1 ATP1A2 ATP1A3 ATP1B1 ATP1B2 ATP5F1B ATP5F1C ATP5MC3 ATP5ME ATP5PD ATP5PO ATP6V1A ATP6V1F BAG3 BASP1 BCAS1 BEST1 BEX1 BEX2 BEX5 BGN BHLHE40 BOLA3 BRK1 BTG2 C16orf46 C1QC C1S C1orf198 C3 CA11 CA8 CAB39 CABP7 CACNA2D3 CADM3 CALB1 CALCA CALCB CALD1 CALR CAPRIN2 CARTPT CBFB CBX1 CCDC184 CCL2 CCN1 CCN2 CCND1 CCND2 CCR1 CD163 CD164 CD44 CD63 CD68 CD74 CD9 CDC37 CDH12 CDK2AP1 CDK5R2 CDKN1A CDKN2D CETN2 CFAP126 CFH CFI CHGB CHI3L1 CHI3L2 CHN1 CHODL CIMIP2A CKMT1A CLDN1 CLDN11 CLDND1 CLGN CLIC4 CLIP3 CLK1 CLU CMAS CNDP1 CNN3 COPG2 COX5A COX7A1 COX7C COXFA4 CP CPA4 CRABP1 CREB3L2 CRYAB CSRP1 CSRP2 CSTB CXCL12 CXCL16 CXCR4 CYB5R1 CYBRD1 DAAM2 DAO DBI DDIT4 DDR2 DDX1 DDX17 DDX3Y DEK DEPP1 DEXI DHRS3 DIPK1C DLD DNAJA1 DNAJB1 DNALI1 DTNA DUSP1 DYNC1LI1 EDIL3 EDNRB EEF1A1 EEF1A2 EFHD1 EGR1 EIF1AY EIF3C EIF4EBP2 ELOVL4 EMC7 EML2 EMP1 ENPP2 EPB41L2 EPDR1 EPHX4 ERBIN ERMN ETNPPL F3 FABP3 FABP5 FAM107A FAM234B FAM241B FAM32A FAM50A FAM89A FAU FBLN5 FBXO2 FCER1G FCGR2A FCGR3A FGF9 FIBIN FKBP1A FKBP4 FLT1 FMNL2 FN1 FOS FOSL2 FTH1 FTL FXYD6 GABARAPL1 GABRG1 GABRG2 GABRQ GADD45A GADD45B GALNT15 GAP43 GARS1 GAS7 GASK1B GATM GFAP GHITM GIMAP4 GJA1 GLRA1 GLRX GLUL GNAI2 GNG3 GOLIM4 GOT1 GPM6A GPM6B GPNMB GPR183 GPRASP1 GPRC5A GPRC5B GPT2 GPX3 GRAMD2B GSN GSTA4 GSTM1 GSTM5 GYG2 H3-3A H3-3B H4C5 H4C8 HBB HCLS1 HCN1 HEPACAM HIGD2A HILPDA HINT1 HIPK2 HIRIP3 HK2 HLA-DRB5 HMGB2 HMGCS1 HMGN3 HNRNPA1 HNRNPH3 HOXB6 HOXB8 HOXC10 HOXD10 HOXD11 HPF1 HPSE2 HSCB HSP90AB1 HSPA2 HSPB1 HSPB6 HSPH1 ID4 IFI16 IFI6 IFITM1 IFITM2 IFITM3 IGF2 IGFBP4 IGFBP5 IGFBP7 IL13RA1 IL13RA2 INA INPP5F INS-IGF2 INSIG1 IQCK IRF2BP2 ISOC1 ITGA6 ITGB2 ITGB8 ITM2A ITM2C JAM2 JPH4 JUND KAT6A KCNA1 KCNJ10 KCNJ16 KCTD12 KCTD3 KIF21A KIF3A KLC1 KLK6 LAMP5 LAPTM4B LAPTM5 LASP1 LCP1 LDHB LGALS1 LGI4 LHFPL6 LINGO4 LIX1 LIX1L LMOD1 LMOD3 LOC728392 LPAR1 LPL MAB21L2 MAGOH MAL MAOB MAP1A MAP1B MAP2 MAP2K4 MAP4K4 MAP7D2 MARCKS MARCKSL1 MBP MCL1 MDH1 MGP MGST1 MLLT11 MOBP MORN2 MPZ MRAP2 MRAS MRO MRPL34 MRPL9 MT1E MT1M MT1X MT2A MTURN MXI1 MYADM NAMPT NAP1L2 NAP1L5 NASP NCDN NCOA7 NDRG1 NDRG2 NDRG4 NDUFA1 NDUFAB1 NDUFAF2 NDUFAF4 NDUFB1 NDUFB9 NDUFS2 NDUFS4 NDUFS5 NEFH NEFL NEFM NELL2 NFKBIA NME1 NME7 NNAT NPAS3 NPDC1 NPTN NR2F2 NRBP1 NRG1 NRGN NUPR1 NXPH1 OCIAD1 OFD1 OGFRL1 OLFM2 OLR1 OPALIN OR2W3 OST4 OXR1 P4HA1 PABPC1 PABPC1L2B PADI2 PAQR6 PARM1 PBXIP1 PCGF1 PCMT1 PCP4 PCP4L1 PDE4B PDGFD PDGFRA PDK4 PDLIM1 PEA15 PEG10 PGRMC1 PIGS PIM1 PIP4K2A PLA1A PLBD2 PLEKHA4 PLEKHB1 PLIN3 PLOD2 PLP1 PLP2 PLSCR1 PMP2 PNISR PNN PODXL POLR2K POLR3G PON2 POP7 PPEF1 PPM1G PPP1R15A PPP1R1B PPP3R1 PRPF38B PRPH PRUNE2 PSAT1 PSD2 PSMB7 PSMC2 PSMD13 PSMD14 PSMD6 PTGDS PTGES PTGIR PTMA PTMS PTN PTP4A2 PTPRA PTPRZ1 PYGB QKI RAB13 RAB31 RAB3C RAB3D RAB5C RANBP6 RASD1 RASSF2 RASSF3 RBM25 RCN1 REEP1 RETREG3 RFTN2 RFX4 RGS1 RHOB RHOBTB3 RNASE1 RNASE2 RNPC3 RPL11 RPL12 RPL13A RPL26 RPL3 RPL30 RPL34 RPL35A RPL36 RPL36A RPL36AL RPL38 RPL41 RPL5 RPLP2 RPRM RPS11 RPS12 RPS13 RPS16 RPS23 RPS27A RPS3A RPS4X RPS4Y1 RPS6 RPS8 RSPH1 RTCA RTN1 RTN3 RTN4 S100A1 S100A11 S100A13 S100A6 S100B S1PR1 SACS SAMD4A SAT1 SCD SCD5 SCG2 SCN1A SCN3B SCN4B SDC3 SDC4 SDF2L1 SEC14L1 SEC61A2 SEC61G SELENOP SEPTIN2 SERPINA3 SERPINE2 SERPING1 SF3B5 SFRP4 SGK1 SLC10A4 SLC12A5 SLC17A6 SLC1A2 SLC1A3 SLC2A1 SLC30A3 SLC35F3 SLC39A14 SLC44A1 SLC44A2 SLC4A4 SLC5A7 SLC6A5 SLC6A8 SLC7A14 SLC7A2 SLCO5A1 SLITRK1 SMARCC2 SNAP25 SNAP91 SNCG SNX5 SOCS3 SOD1 SORBS1 SOX2 SOX9 SP1 SPARC SPP1 SPRY4 SREK1 SRGN SRI SRSF4 SSPN SST SSX2IP STC1 STK16 STMN1 STMN2 STOM STON1 SULT4A1 SVBP SYN1 SYPL1 SYT1 SYT17 SYT2 TAC1 TAF13 TAPT1 TECR TF TGFB2 TGM2 TIMM23 TIMP2 TIMP3 TJP2 TM2D3 TM4SF1 TMBIM1 TMEM123 TMEM144 TMEM14A TMEM35B TMEM47 TMEM59L TMSB4Y TMT1A TNFRSF1A TNS1 TOB1 TOMM7 TOP2B TP53INP2 TPM2 TPM4 TPP1 TPT1 TRIM22 TRIM36 TSC22D3 TSPAN13 TSPAN33 TSPAN7 TSPAN8 TSPYL5 TTC1 TUBA1A TUBA1B TUBA1C TUBA4A TUBA8 TUBB2A TUBB3 TUBB4A TUBB4B TULP3 TXNIP TYROBP TYRP1 UACA UBL5 UBXN1 UNC50 UQCRH UTS2 VAMP1 VAMP2 VAMP3 VAT1L VCAN VDAC2 VDAC3 VEGFA VIM VSNL1 WASF2 WDR47 WLS WSB1 WWTR1 YBX1 YPEL5 YWHAG YWHAH ZBTB16 ZC3H13 ZC3H15 ZEB2 ZFP36 ZFP36L1 ZFP36L2 ZNF428 ZNF580
Column: mmc1.csv--gene_id

Genes (726): ABCA1 ABHD14B ACBD7 ACTA2 ADAMTS1 ADAMTS9 ADCYAP1 ADM AEBP1 AGT AHCYL1 AHNAK AHNAK2 AHSA1 AIF1 AIF1L AK4 AKAP8L ALDH1A1 ALDH9A1 ANKRD40 ANKRD50 ANLN ANO5 ANOS1 ANP32A ANP32B ANTXR1 ANXA1 APLNR APOC1 APOD APOLD1 AQP4 ARF3 ARHGAP30 ARHGAP36 ARHGDIB ASF1A ATL1 ATN1 ATP1A1 ATP1A2 ATP1A3 ATP1B1 ATP1B2 ATP5F1B ATP5F1C ATP5IF1 ATP5MC3 ATP5PD ATP5PO ATP6V1A ATP6V1F ATP6V1G2 B2M BAG3 BASP1 BCAS1 BEST1 BEX1 BEX2 BEX5 BGN BHLHE40 BOLA3 BRK1 C16orf46 C1QC C1R C1S C1orf198 C3 CA11 CA8 CAB39 CACNA2D3 CADM3 CALCA CALCB CALD1 CALR CAPRIN2 CARTPT CBFB CBX1 CCDC184 CCL2 CCN1 CCN2 CCND2 CCR1 CD163 CD164 CD44 CD63 CD68 CD74 CD9 CDC37 CDH12 CDK5R2 CDK7 CDKN1A CDKN2D CETN2 CFAP126 CFH CFI CHGB CHI3L1 CHI3L2 CHN1 CHODL CIMIP2A CKMT1A CLDN1 CLDN11 CLDND1 CLGN CLIC4 CLIP3 CLK1 CLU CMAS CNDP1 CNN3 COPG2 COX5A COX7A1 COX7C COXFA4 CP CPA4 CRABP1 CREB3L2 CRYAB CSRP1 CSRP2 CSTB CXCL12 CXCL16 CXCR4 CYB5R1 CYBRD1 DAAM2 DAO DBI DDAH2 DDIT4 DDR1 DDR2 DDX1 DDX17 DEK DEXI DHRS3 DIPK1C DLD DNAJA1 DNAJB1 DNALI1 DTNA DUSP1 DYNC1LI1 EDNRB EEF1A1 EEF1A2 EFHD1 EGR1 EIF1AY EIF3C EIF4EBP2 ELOVL4 EMC7 EML2 EMP1 ENPP2 EPB41L2 EPDR1 EPHX4 ERBIN ERMN ETNPPL F3 FABP3 FABP5 FAM107A FAM234B FAM241B FAM32A FAM50A FAM89A FAU FBLN5 FBXO2 FCER1G FCGR2A FCGR3A FGF9 FIBIN FKBP1A FKBP4 FLT1 FMNL2 FN1 FOS FOSL2 FTH1 FTL FXYD6 GABRG1 GABRG2 GABRQ GADD45A GADD45B GALNT15 GAP43 GARS1 GAS7 GASK1B GATM GFAP GHITM GIMAP4 GJA1 GLRA1 GLRX GLUL GNAI2 GNG3 GOLIM4 GOT1 GPM6A GPM6B GPNMB GPR183 GPRASP1 GPRC5A GPRC5B GPT2 GPX3 GRAMD2B GSN GSTA4 GSTM1 GSTM5 GYG2 H3-3A H3-3B H4C5 H4C8 HBB HCLS1 HCN1 HEPACAM HIGD2A HILPDA HINT1 HIPK2 HIRIP3 HK2 HLA-A HLA-B HLA-C HLA-DOB HLA-DPA1 HLA-DPB1 HLA-DRA HLA-DRB1 HLA-DRB5 HLA-E HMGB2 HMGCS1 HMGN3 HNRNPA1 HNRNPH3 HOXB6 HOXB8 HOXC10 HOXD10 HOXD11 HPF1 HPSE2 HSCB HSP90AB1 HSPA1A HSPA1B HSPA2 HSPB1 HSPB6 HSPH1 ID3 ID4 IER3 IFI16 IFI6 IFITM1 IFITM2 IFITM3 IGF2 IGFBP4 IGFBP5 IGFBP7 IL13RA1 IL13RA2 INA INS-IGF2 INSIG1 IQCK IRF2BP2 ISOC1 ITGA6 ITGB2 ITGB8 ITM2A ITM2C JAM2 JPH4 JUND KAT6A KCNA1 KCNJ10 KCNJ16 KCTD12 KCTD3 KIF21A KIF3A KIF5C KLC1 KLK6 LAMP5 LAPTM5 LASP1 LCP1 LDHA LDHB LGALS1 LGI4 LHFPL6 LINGO4 LIX1 LIX1L LMOD1 LMOD3 LPAR1 LPL MAB21L2 MAGOH MAL MAOB MAP1A MAP1B MAP2 MAP2K4 MAP4K4 MARCKS MARCKSL1 MBP MDH1 MGP MGST1 MLLT11 MOBP MOG MORN2 MRAP2 MRAS MRO MRPL34 MRPL9 MT-ATP6 MT-ATP8 MT-CO1 MT-CO2 MT-CO3 MT-CYB MT-ND1 MT-ND2 MT-ND3 MT-ND4 MT-ND4L MT-ND5 MT-ND6 MT1E MT1M MT1X MT2A MTURN MXI1 MYADM MYH11 NAMPT NAP1L2 NAP1L5 NASP NCDN NCOA7 NDRG1 NDRG2 NDRG4 NDUFA1 NDUFAB1 NDUFAF4 NDUFB1 NDUFB9 NDUFS2 NDUFS5 NEFH NEFL NEFM NELL2 NFKBIA NME1 NME7 NNAT NPAS3 NPDC1 NPTN NR2F2 NRBP1 NRG1 NRGN NUPR1 NXPH1 OCIAD1 OFD1 OGFRL1 OLFM2 OLR1 OPALIN OR2W3 OST4 OXR1 P4HA1 PABPC1 PABPC1L2B PADI2 PALM3 PAQR6 PARM1 PBXIP1 PCGF1 PCMT1 PCP4 PCP4L1 PDE4B PDGFD PDGFRA PDK4 PDLIM1 PEA15 PEG10 PGRMC1 PIGS PIM1 PIP4K2A PLA1A PLBD2 PLEKHA4 PLEKHB1 PLIN3 PLOD2 PLP1 PLP2 PLSCR1 PMP2 PNISR PNN PODXL POLR2K POLR3G PON2 POP7 PPEF1 PPM1G PPP1R1B PPP3R1 PRPF38B PRPH PRUNE2 PSAT1 PSD2 PSMB7 PSMC2 PSMD13 PSMD14 PSMD6 PSME1 PTGDS PTGES PTGIR PTMA PTN PTP4A2 PTPRA PTPRZ1 PVALB PYGB QKI RAB13 RAB31 RAB3C RAB5C RANBP6 RASD1 RASSF2 RASSF3 RBM25 RCN1 REEP1 RETREG3 RFTN2 RFX4 RGS1 RGS5 RHOB RHOBTB3 RNASE1 RNASE2 RNPC3 RPL11 RPL12 RPL13A RPL26 RPL3 RPL30 RPL34 RPL35A RPL36 RPL36A RPL38 RPL41 RPL5 RPLP2 RPRM RPS11 RPS12 RPS13 RPS16 RPS17 RPS18 RPS23 RPS25 RPS27A RPS3A RPS4X RPS4Y1 RPS6 RPS8 RPS9 RSPH1 RTCA RTN1 RTN3 RTN4 S100A1 S100A11 S100A13 S100A6 S100B S1PR1 SACS SAMD4A SAT1 SCD SCD5 SCG2 SCG5 SCN1A SCN3B SCN4B SDC3 SDC4 SDF2L1 SEC14L1 SEC61A2 SEC61G SELENOP SEPTIN2 SERPINA3 SERPINE2 SERPING1 SF3B5 SFRP4 SGK1 SLC10A4 SLC12A5 SLC17A6 SLC1A2 SLC1A3 SLC2A1 SLC30A3 SLC35F3 SLC39A14 SLC44A1 SLC44A2 SLC4A4 SLC5A7 SLC6A5 SLC6A8 SLC7A14 SLC7A2 SLITRK1 SMARCC2 SNAP25 SNAP91 SNCG SNX5 SOCS3 SOD1 SOD2 SOFU1 SORBS1 SOX2 SOX9 SP1 SPARC SPP1 SPRY4 SREK1 SRGN SRI SRSF4 SSBP1 SSPN SST SSX2IP STC1 STK16 STMN1 STMN2 STOM STON1 SULT4A1 SVBP SYN1 SYPL1 SYT1 SYT17 SYT2 TAC1 TAF13 TAF15 TAF9 TAPT1 TECR TF TGFB2 TGM2 TIMM23 TIMP2 TIMP3 TJP1 TJP2 TM2D3 TM4SF1 TMBIM1 TMEM123 TMEM144 TMEM14A TMEM35B TMEM59L TMSB4Y TMT1A TNS1 TOB1 TOMM7 TOP2B TPM2 TPM4 TPP1 TPT1 TRIM22 TRIM36 TSC22D3 TSPAN13 TSPAN33 TSPAN7 TSPAN8 TSPYL5 TTC1 TUBA1A TUBA1B TUBA1C TUBA4A TUBA8 TUBB2A TUBB3 TUBB4B TULP3 TXNIP TYRP1 UACA UBL5 UBXN1 UQCRH UTS2 VAMP1 VAMP2 VAMP3 VAT1L VCAN VDAC2 VDAC3 VEGFA VIM VSNL1 WASF2 WDR47 WLS WSB1 WWTR1 YBX1 YPEL5 YWHAG YWHAH ZBTB16 ZC3H13 ZC3H15 ZEB2 ZFP36 ZFP36L1 ZFP36L2 ZNF428 ZNF580
Column: mmc1.csv--symbol

Genes (441): ABAT ABRA ABRACL ABTB3 ACHE ACKR1 ACTC1 ADCY2 ADCYAP1 ADM ADRA1D AGT AIP ALDH1A3 ALKBH7 AMIGO2 AMTN ANXA2 APOD APOE AQP1 ARF5 ARHGAP36 ARHGDIA ARHGDIG ARL2 ARRDC4 ASDURF ASPHD2 ATP1A1 ATP1A3 ATP1B1 ATP5F1D ATP5PF ATP6AP1 AVPI1 BAG3 BASP1 BBLN BRSK1 BTBD3 C11orf96 C12orf75 C14orf132 CA8 CABYR CACNB1 CACNG3 CADM2 CADM4 CALB1 CAMK1G CAVIN3 CBLN1 CBR3 CCDC152 CCDC85B CCK CCN2 CCND2 CD200 CD63 CD99 CDC34 CDK2AP2 CDKN1A CGA CHGB CHI3L1 CHODL CHRM2 CHRNA2 CKB CLDN1 CLEC2L CLEC4G CLK1 CLU CNIH2 CNTNAP4 COL5A2 COX6A2 COX7A1 COX7A2 CPNE3 CRABP1 CRIP1 CRTAC1 CRYBA2 CRYM CRYZ CT45A1 CT45A3 CTXN1 CTXN2 CYGB CYP17A1 CYSTM1 DBI DCLK1 DDC DDX3Y DHRS13 DIRAS3 DLK1 DNAJC17 DNAJC27 DPYSL3 DUSP9 DYNLT1 DYNLT5 ECEL1 EEF1A2 EEF2 EGLN3 EIF1AY ELAVL3 EN1 EPHA4 EPHX1 ERP29 EZR FAAH FABP5 FABP6 FAM107B FAM89B FBXO2 FEV FKBP8 FLOT2 FNDC5 FNDC9 FSTL1 FXYD5 FXYD6 FXYD7 GABRA1 GABRA2 GABRB2 GABRE GAD1 GAD2 GADD45G GALT GATA3 GCH1 GCHFR GDPD3 GFAP GGCT GLA GLRA2 GLRX GLS2 GNA14 GNG12 GNG3 GNG5 GOLGA8B GOLT1A GPC1 GPNMB GPR149 GPRASP1 GRP GULP1 H1-2 H2BC12 H2BC5 H4C3 HAMP HBA1 HBA2 HBB HDDC2 HEBP2 HLA-DRB5 HOXA10 HOXA4 HOXA5 HOXA7 HOXA9 HOXB5 HOXC10 HOXC6 HOXC8 HOXC9 HSPB1 HTR2A HTR2C ID2 ID4 IFI6 IFITM1 IFITM2 IFITM3 IGSF21 IMPDH1 INA INAFM1 INHBB INO80B INSIG1 ISL1 ISL2 ITGB1 ITM2A ITM2C JOSD2 JPT1 JUN KANK4 KCNJ16 KCNJ3 KCNK1 KCNS3 KIAA0825 KLC2 KRT18 LAMP5 LAP3 LAYN LGALS1 LGALS3 LGALS3BP LGI1 LOC728392 LRRC38 LRRC52 LRRN3 LYNX1-SLURP2 LYPD1 LYSMD1 MAOB MAP1A MAPK8IP1 MARCHF2 MCTP1 MGST1 MIEN1 MNX1 MRPL14 MRPL32 MSN MSRB1 MT1A MT1E MT1M MT1X MT2A MTHFD2 NAA38 NCKIPSD NDUFC2-KCTD14 NDUFS4 NECAB2 NICOL1 NINJ2 NNAT NNMT NOG NOP53 NPC2 NPPC NPR3 NPY2R NQO1 NRGN NRN1 NRSN1 NSG2 NUDT4B NUPR1 OCIAD2 OMG OTOS PAGE1 PAPPA PARM1 PCDH17 PCDH9 PCP4 PCP4L1 PCSK1N PDGFD PDIA2 PDLIM1 PDP1 PENK PFKFB3 PGF PGRMC1 PHOX2B PIERCE1 PIGP PILRB PLA2G15 PLEKHB1 PLP1 PLS3 PNOC PODXL2 POLR3G POLR3K PPEF1 PPP3CA PPP3R1 PRPH PRPS2 PRRT2 PRUNE2 PSENEN PTGER3 PTMS PTPRS PTRHD1 RAB11B RAB12 RAB33A RAB3B RAB3D RAMP1 RASD1 RASGEF1B RBAK-RBAKDN RBFOX1 RGS3 RGS4 RND3 RNF208 RPH3A RPL30 RPP25 RPRM RPS12 RPS21 RPS4Y1 RXRG S100A11 S100B SACK1D SCAND1 SCG2 SCGB1D2 SCRG1 SDF2L1 SDHAF1 SDHAF3 SDR16C5 SEC61G SEMA3C SERGEF SERPINA3 SFRP1 SH2D2A SH3KBP1 SHD SHH SLC10A4 SLC18A2 SLC29A1 SLC32A1 SLC5A7 SLC6A4 SLC6A5 SLCO5A1 SLIT2 SLITRK2 SLURP2 SMPX SNCA SNCB SPINT2 SPOCK1 SPP1 SSR4 SST SSX2IP STK32A STMN2 SV2A SYNDIG1L SYNE4 SYT1 SYT17 SYT4 TAC1 TAPBPL TAPT1 TCF25 TECR TES TGFBI TIMP1 TMEFF2 TMEM145 TMEM163 TMEM176B TMEM208 TMEM233 TMEM47 TMOD1 TMSB10 TMSB4Y TPGS1 TPH2 TPP1 TPPP3 TRABD2A TRAPPC2B TRH TSC22D3 TSPAN33 TSPAN8 TSPO TST TSTD1 TSTD2 TUBA1C TYRP1 UCN UPP1 UQCR11 UQCRHL UTS2 VAMP2 VAMP5 VASP VEGFB VGF VIPR2 VPREB3 VSNL1 VWA5B2 WFS1 YKT6 ZCCHC12 ZMAT2 ZNF385A ZNF622
Column: mmc2.csv--gene_id

Genes (444): ABRA ABRACL ABTB3 ACHE ACKR1 ACTC1 ADCY2 ADCYAP1 ADM ADRA1D AGT AIP ALDH1A3 ALKBH7 AMIGO2 AMTN ANXA2 APOD APOE ARF5 ARHGAP36 ARHGDIA ARHGDIG ARL2 ARRDC4 ASDURF ASPHD2 ATP1A1 ATP1A3 ATP1B1 ATP5F1D ATP5PF ATP6AP1 AVPI1 BAG3 BASP1 BBLN BOP1 BRSK1 BTBD3 C11orf96 C12orf75 C14orf132 CA8 CABYR CACNB1 CACNG3 CADM2 CADM4 CALB2 CAMK1G CAVIN3 CBLN1 CBR3 CCDC152 CCDC85B CCK CCN2 CCND2 CD200 CD63 CD99 CDC34 CDK2AP2 CDKN1A CGA CHGB CHI3L1 CHODL CHRM2 CHRNA2 CKB CLDN1 CLEC2L CLEC4G CLIC1 CLK1 CLU CNIH2 CNTNAP4 COL5A2 COX6A2 COX7A1 COX7A2 CPNE3 CPNE6 CRABP1 CRIP1 CRTAC1 CRYBA2 CRYM CRYZ CT45A1 CT45A3 CTXN1 CTXN2 CYGB CYP17A1 CYSTM1 DBI DCLK1 DDC DHRS13 DIRAS3 DLK1 DNAJC17 DNAJC27 DPYSL3 DUSP9 DYNLT1 ECEL1 EEF1A2 EEF2 EGLN3 EIF1AY ELAVL3 EN1 EPHA4 EPHX1 ERP29 EZR FAAH FABP5 FABP6 FAM107B FAM174C FAM240C FAM89B FBL FBXO2 FEV FGF11 FLOT2 FNDC5 FNDC9 FSTL1 FXYD5 FXYD6 FXYD7 GABRA1 GABRA2 GABRB2 GABRE GAD1 GAD2 GADD45G GALT GATA3 GCH1 GCHFR GDPD3 GFAP GGCT GLA GLRA2 GLRX GLS2 GNA14 GNG12 GNG3 GNG5 GOLGA8B GOLT1A GPNMB GPR149 GPRASP1 GRP GSTT2 GSTT2B GULP1 H1-2 H2BC12 H2BC5 H4C3 HAMP HBA1 HBA2 HBB HDDC2 HLA-C HLA-DRB5 HNRNPH1 HOXA10 HOXA4 HOXA5 HOXA7 HOXA9 HOXB5 HOXC10 HOXC6 HOXC8 HOXC9 HSPB1 HTR2A HTR2C ID2 ID4 IFI27 IFI6 IFITM1 IFITM2 IFITM3 IGSF21 IMPDH1 INA INAFM1 INHBB INO80B INSIG1 ISL1 ISL2 ITGB1 ITM2A ITM2C JOSD2 JPT1 JUN KANK4 KCNJ16 KCNJ3 KCNK1 KCNS3 KIAA0825 KLC2 KRT18 LAMP5 LENG9 LGALS1 LGALS3 LGI1 LRRC38 LRRC52 LRRN3 LY6H LYNX1-SLURP2 LYPD1 LYSMD1 MAOB MAP1A MAPK8IP1 MARCHF2 MCTP1 MGST1 MIEN1 MIF MNX1 MRPL14 MRPL32 MSN MSRB1 MT-CO1 MT-CYB MT-ND1 MT-ND5 MT1A MT1E MT1M MT1X MT2A MTHFD2 NAA38 NCKIPSD NDUFC2-KCTD14 NECAB2 NEDD8-MDP1 NICOL1 NINJ2 NNAT NNMT NOG NOP53 NPC2 NPPC NPR3 NQO1 NRGN NRN1 NRSN1 NSG2 NUPR1 OCIAD2 OMG OTOS PAGE1 PALM3 PAPPA PARM1 PCDH17 PCP4 PCP4L1 PCSK1N PDGFD PDIA2 PDLIM1 PDP1 PENK PFKFB3 PGF PGRMC1 PHLDA2 PHOX2B PIERCE1 PIGP PILRB PLEKHB1 PLP1 PLS3 PNOC PODXL2 POLR3G POLR3K PPEF1 PPP3CA PPP3R1 PRIMA1 PRPH PRPS2 PRRT1 PRRT2 PRUNE2 PSENEN PSORS1C1 PTGER3 PTPRS PTRHD1 PVALB RAB11B RAB33A RAB3B RAMP1 RASD1 RASGEF1B RBAK-RBAKDN RBFOX1 RGS3 RGS4 RND3 RNF208 RPH3A RPL30 RPP25 RPRM RPS12 RPS21 RPS4Y1 RXRG S100A11 S100B SACK1D SCAND1 SCG2 SCGB1D2 SCRG1 SDF2L1 SDHAF1 SDHAF3 SDR16C5 SEC61G SEMA3C SERGEF SERPINA3 SFRP1 SH2D2A SH3KBP1 SHD SHH SLC10A4 SLC18A2 SLC29A1 SLC32A1 SLC5A7 SLC6A5 SLIT2 SLITRK2 SLURP2 SMPX SNCA SNCB SPINT2 SPOCK1 SPP1 SSR4 SST SSX2IP STING1 STK32A STMN2 SURF1 SV2A SYNE4 SYT1 SYT17 SYT4 TAC1 TAPT1 TCF25 TECR TES TGFBI TIMP1 TMEFF2 TMEM145 TMEM163 TMEM176B TMEM208 TMEM233 TMOD1 TMSB10 TMSB4Y TPGS1 TPH2 TPP1 TPPP3 TRABD2A TRAPPC2B TSC22D3 TSPAN33 TSPAN8 TSPO TST TSTD1 TSTD2 TUBA1C TYRP1 UCN UPP1 UQCR11 UQCRHL UTS2 VAMP2 VAMP5 VASP VEGFB VGF VIPR2 VPREB3 VSNL1 VWA5B2 WFS1 YKT6 ZCCHC12 ZMAT2 ZNF385A ZNF622
Column: mmc2.csv--symbol

Paper: PMC12721162
